Paper: PMC12103570
Source: Rummagene, which extracts columns of genes from supplementary tables. Genes are given as human symbols even where the study used another organism, and not in the table's order.

Column: 41746_2025_1697_MOESM1_ESM.pdf-1-Unnamed_0
Genes (6): C2, C3, C4A, C5, C6, C7
